Paper: PMC5771393
Source: Rummagene, which extracts columns of genes from supplementary tables. Genes are given as human symbols even where the study used another organism, and not in the table's order.

Column: ACEL-17-na-s003.xlsx-Age_Correlation_Pos-HUGO; ACEL-17-na-s003.xlsx-FOXO1_Correlation_Pos-HUGO
Caption: with both increased FOXO1 expression and age across multiple regions of human brain (Table **S2**)  Click here for additional data file
Genes (422): TJP1, TRIM56, CAV1, HLA-DMB, SERPINA1, ZBTB20, PLA1A, FBXL7, SAP30, TCTN1, TMEM94, ARID4A, ZC3HAV1, MED12, SELL, PCDHGC3, AKAP8L, STAB1, MR1, EMX2, TOB2, WDR59, MTHFD2, SOX9, SPATA13, SERPING1, PICK1, PPP1R13L, SBDS, KMT2A, NBR1, SLCO1C1, C2CD2, LSS, TMT1A, F8, APPL2, ITPR2, BAZ2A, IQGAP1, ZFP36L1, PRSS23, UBR5, GGT5, IL13RA1, LMNTD1, CRB1, ARHGEF6, IFITM3, DICER1, CYB5R3, IFI30, IL33R, PECAM1, MVP, MICU2, BCL6, GPKOW, DYSF, EPS8, SLC4A5, NDST1, PIK3IP1, ARHGAP21, TMBIM1, B2M, ACSL5, STARD3, TNFAIP3, EVA1C, DDIT4, TAGLN2, TAP1, CTSO, BDH2, CTDSP2, ASXL1, CPNE3, AASS, MS4A6A, TRPS1, UNC93B1, HMOX1, CTSC, TBL1X, KRT4, OSMR, ABCC9, ZHX3, PPA1, IFI16, WLS, EDN1, PLXDC2, UCP2, TRIOBP, AHCYL2, FCGR2B, ECE1, GUSB, SSPN, IFITM2, STARD8, IGSF11, PHF3, GCLC, SGMS1, FNDC3A, CD163, STK3, CMTM3, LBR, C3AR1, CD109, ACSM5, MT4, C3, YAP1, DNAJC1, FAXDC2, ATOH8, CBR1, PRDX6, TXNIP, LAMP1, TSPAN6, MAP3K8, CAT, MKLN1, IRF2, TOR1AIP1, DAG1, GPRC5B, LCP1, PNN, CAMKMT, PARP4, PLSCR4, IRF2BP2, SLC14A1, CDC42EP4, LRAT, LIMK2, CFB, MT1X, SMOC1, ACACB, MYOF, KLF15, ACKR3, HAMP, DPF2, MYOT, ABCD4, H1-4, HDAC7, PIGV, MYD88, ANGPT2, NFKBIA, MGST1, PHYHD1, SMOX, IL4R, FNDC3B, PRDM16, FGFRL1, ANGPTL4, PLSCR1, PDK4, IGFBP7, VIM, UNG, SGK1, NHLRC2, KIAA1328, TNFRSF1A, SERTAD3, PLIN1, CALCOCO2, GMFG, STOM, SLC52A3, ITGA6, SLC8B1, PIK3AP1, SYTL4, TSPO, TNFRSF10B, TCF7L2, ARRDC3, TMEM123, TRAF3IP2, BCL2, LYZ, FLNA, FERMT3, KAT2B, TRIP6, FAM193A, TPCN1, DOCK5, DERA, NPL, MLH3, NUPR1, FAM114A1, STAT3, SLC3A2, TPD52L1, DSC2, TGFB2, PTCH1, GLIS3, HSPB1, CPQ, PRORP, KAT6A, PIEZO1, HCLS1, RANBP3L, SLC7A2, WASF2, TGFBR3, IKZF2, AQP4, SPP1, CTNNBL1, CTSB, EMP3, PAPLN, C1R, NCOA3, ATP11C, MAP3K20, LY96, SLC1A3, TMPRSS5, NPC2, SLC44A2, RHBDF2, LRRC8A, ITGB4, ARPC1B, ADORA3, C1QB, EVI2B, CHST3, PLAC8, CAPN2, PYGL, CD93, SWAP70, HIPK3, TREM2, SMAD9, RCL1, PTPN6, STX2, GEMIN5, CYBRD1, KLHDC1, LAMB2, SS18, SEMA4B, DOK1, GMPR, HP1BP3, CBFB, VAT1, PREX1, TNRC6B, SERPINH1, GOLIM4, PLOD2, HIF3A, DDB2, CLIC1, ARAP1, PRTFDC1, SASH1, GPR65, IGF1R, KLC1, RCBTB1, RFX2, FCGBP, SOD3, SMC1A, EFNA1, MT2A, NEO1, BEST1, TRIM22, TNFRSF11B, TLR4, RFX4, CDAN1, BAZ1A, ADIPOR2, MXI1, CYP4V2, KCTD12, ASPH, TBC1D2, SEMA6D, SQOR, LMOD1, SUN2, EFCAB3, ITPKB, FCGR3B, LYVE1, MARCHF3, CFAP54, AQP1, GNAI3, PCK1, ZBTB40, TGIF1, REST, VSIG4, ANTXR2, MT1M, ANXA2, CYBB, ZNF160, BCAR3, TM4SF1, GAA, TNPO1, TPM3, PLCD1, CUBN, PTTG1IP, SRGN, DCAKD, PRKD3, ERBIN, PLPP5, ABHD4, HBP1, RHBDD1, MT1B, HLA-E, LTBR, SLC2A1, MTM1, ICAM1, POLR2A, OXTR, CEBPD, C1QC, SERPINA3, SLC39A12, RNF213, DPYD, ANXA1, ATP13A4, PLPP1, PLXNB1, GNS, IRAK4, TPP1, EMP1, MSN, TRAF6, TCF12, SLC41A1, VAMP3, RPGR, DSE, CDH20, RELA, GRAMD2B, IL1R1, PLAAT4, CLU, LTBP1, FGFR2, ARHGEF10, SLC11A1, DCTN4, MPZL2, NADK2, ABCA1, SP1, KDM6A, PPFIA1, NPAS3, ACSS3, TGM2, PLXNB3, ZEB2, LRIG3, PIK3R5, HLA-DPB1, ITPRIP, ARAF, ITGB8, PALLD, KIF19, GNG12, SH3BP4, AZGP1, TGFBR1, SORBS1, C1S, PIWIL4, AHCYL1, USP54, PCF11, DTNA, OSBPL11, ALDH1L1, IZUMO4, MYOM1, PIM1, CD99, CD44, VAMP8, SLC43A3

Column: ACEL-17-na-s003.xlsx-Age_Correlation_Neg-HUGO; ACEL-17-na-s003.xlsx-FOXO1_Correlation_Neg-HUGO
Caption: with both increased FOXO1 expression and age across multiple regions of human brain (Table **S2**)  Click here for additional data file
Genes (17): CA11, CAMK4, RIMS1, PPP2R2C, STMN2, PCNX2, PIP5K1C, PDE4B, PAK1, ARPP21, PRKCB, CNTN6, HAPLN1, CYP2C18, MAP3K9, CDK14, NREP
